Paper: PMC12562500
Gene lists read by software from the paper's tables and supplementary files (Rummagene). Names were converted to human gene symbols, whatever the organism studied; row order is not kept.

Column: ijms-26-09924.nxml-Table_1-Target_Protein
Genes (5): IFIH1, MAVS, RIGI, STING1, TRAF3
